Paper: PMC5390115 (part 9 of 38)
Source: Rummagene, which extracts columns of genes from supplementary tables. Genes are given as human symbols even where the study used another organism, and not in the table's order.

Column: mmc7.xlsx-DE_Lists-Unnamed_30
Genes (1509): AAAS, AARS2, ABCE1, ABCF2, ABHD10, ACACA, ACADM, ACAT2, ACBD3, ACLY, ACO1, ACSL4, ACTL6A, ACTR3, ACYP1, ADAM9, ADAMTSL1, ADGRF5, ADGRG6, ADK, ADRM1, ADSS2, AFG2A, AGPAT5, AGPS, AHI1, AHSA1, AIMP1, AIMP2, AIRIM, AJUBA, AK2, AKIRIN1, AKTIP, ALCAM, ALDH18A1, ALDH1L2, ALDOA, ALYREF, AMD1, AMOTL2, ANAPC5, ANAPC7, ANGPT2, ANK3, ANKLE2, ANKRD18B, ANLN, ANXA1, ANXA3, APEX2, API5, APIP, APLN, APOBEC3B, ARCN1, ARF1, ARF4, ARHGAP11A, ARHGAP18, ARHGAP19, ARHGAP22, ARHGAP24, ARHGAP29, ARHGDIA, ARHGEF10, ARHGEF19, ARHGEF28, ARHGEF39, ARL1, ARL13B, ARL6IP1, ARL6IP6, ARMC1, ARMC8, ARPC5L, ARPP19, ARSJ, ASB9, ASCC3, ASF1B, ASL, ASPH, ASPM, ATAD2, ATAD3B, ATAD5, ATF6, ATP11B, ATP2A2, ATP5F1B, ATP5MC3, ATP6V1A, AUNIP, AURKA, AURKB, AXL, AZIN1, B4GALT2, B4GALT6, BANF1, BCAR1, BCCIP, BICD2, BIRC5, BLM, BMAL2, BMP6, BMX, BNC2, BOLA3, BOP1, BORA, BRCA1, BRCA2, BRI3BP, BRIP1, BRIX1, BUB1, BUB1B, BUB3, BUD13, BUD23, BZW1, C10orf88, C12orf75, C17orf75, C19orf33, C1QBP, C1orf52, C21orf58, C2CD4A, C5orf34, C9orf40, CAAP1, CABLES1, CACNA2D1, CACYBP, CALD1, CALM2, CALU, CANT1, CAP1, CAPRIN1, CARS2, CAV1, CAV2, CBX3, CCAR1, CCDC138, CCDC14, CCDC15, CCDC150, CCDC18, CCDC50, CCDC59, CCDC77, CCDC85C, CCDC88A, CCN1, CCN2, CCNA1, CCNA2, CCNB1, CCNB2, CCND1, CCNE2, CCNF, CCNQ, CCP110, CCSAP, CCT2, CCT3, CCT4, CCT5, CCT6A, CCT7, CCT8, CD163L1, CD44, CD59, CDC20, CDC25A, CDC25C, CDC27, CDC42BPA, CDC42EP1, CDC45, CDC50A, CDC5L, CDC6, CDC7, CDCA2, CDCA3, CDCA4, CDCA5, CDCA7, CDCA8, CDH11, CDH2, CDK1, CDK2, CDK2AP1, CDK7, CDKN2C, CDKN3, CDR2, CDT1, CENPA, CENPE, CENPF, CENPI, CENPK, CENPL, CENPM, CENPN, CENPO, CENPP, CENPU, CENPV, CENPW, CEP120, CEP128, CEP170, CEP20, CEP44, CEP55, CEP78, CEP85, CETN3, CFAP20, CFAP298, CHAC2, CHAF1B, CHCHD3, CHEK1, CHEK2, CHORDC1, CHTF18, CHUK, CIP2A, CISD1, CIT, CKAP2, CKAP2L, CKAP4, CKAP5, CKS1B, CKS2, CLASP2, CLDN11, CLINT1, CLIP4, CLSPN, CLTC, CMC2, CMSS1, COBLL1, COL13A1, COPB2, COPG1, COPS3, COPS6, COQ2, COQ3, COX17, CPAP, CPPED1, CPSF2, CRIM1, CRLF3, CRY1, CSE1L, CSRP1, CTPS1, CTSZ, CTU2, CUL2, CUTC, CWF19L2, CXADR, CYB5B, CYB5D1, CYC1, CYCS, CYP51A1, DAD1, DAGLB, DARS2, DBF4, DBI, DBR1, DCAF13, DCK, DCLRE1B, DCLRE1C, DCUN1D5, DDAH1, DDX1, DDX10, DDX18, DDX21, DDX23, DDX39A, DDX39B, DDX52, DDX55, DDX56, DEK, DEPDC1, DEPDC1B, DERL1, DESI1, DGCR8, DGUOK, DHCR24, DHCR7, DHFR, DHX15, DHX9, DIAPH3, DIS3, DIS3L, DKC1, DKK1, DLAT, DLGAP5, DLST, DMD, DNA2, DNAAF2, DNAH8, DNAJA1, DNAJA3, DNAJC9, DNM1L, DNMT1, DNTTIP2, DOCK10, DOHH, DOLPP1, DONSON, DPF3, DPH3, DPM1, DR1, DRG1, DSCC1, DSEL, DSN1, DTL, DTYMK, DUSP12, DUSP14, DUT, DYNLL1, DZIP3, E2F1, E2F2, E2F7, E2F8, E4F1, EBNA1BP2, EBP, ECT2, EDEM1, EEF1AKMT2, EFEMP1, EFHD2, EFTUD2, EHD4, EIF1AX, EIF2B3, EIF2S1, EIF2S2, EIF4A3, EIF4E, EIF4EBP1, EIF5, EIF5A, EIF6, ELAPOR2, ELOVL6, EMC2, EMC4, EMC8, EME1, EMG1, EMP1, ENC1, ENO1, ENOPH1, EPHA2, EPRS1, ERCC2, ERCC3, ERCC6L, ERH, ERI1, ERLIN1, ESCO2, ESPL1, ETF1, EVA1A, EXO1, EXOC2, EXOC5, EXOC6, EXOSC10, EXOSC2, EXOSC7, EXOSC8, EXOSC9, EZR, F8A1, FADS3, FAM111A, FAM111B, FAM120A, FAM161A, FAM20B, FAM216A, FAM241A, FAM43A, FAM89A, FANCA, FANCB, FANCC, FANCD2, FANCG, FANCI, FANCM, FAR1, FARSB, FASN, FASTKD2, FASTKD5, FBXO48, FDPS, FEN1, FEZ2, FH, FIGNL1, FILIP1, FIP1L1, FIRRM, FKBP14, FLNB, FLRT3, FNDC3B, FOCAD, FOXM1, FOXRED1, FRMD3, FRMD5, FSAF1, FST, FSTL1, FSTL5, FUBP1, FXN, FYRD1, FZR1, G2E3, G3BP1, GADD45GIP1, GALE, GALNT1, GALNT6, GAR1, GART, GBE1, GCLM, GCN1, GCSH, GEMIN2, GEMIN4, GEMIN5, GEMIN6, GEN1, GFM1, GFM2, GFPT1, GGH, GIN1, GINS1, GINS2, GINS4, GJA1, GK, GLCE, GLIPR1, GLO1, GLRB, GLRX3, GLS, GMFB, GMNN, GMPPB, GMPS, GNAI3, GNE, GNG11, GNL2, GNL3, GNPDA2, GNPNAT1, GOLM1, GOLT1B, GORASP1, GOT1, GOT2, GPC5, GPHRA, GPR180, GPRC5A, GPSM2, GPX8, GRPEL1, GRWD1, GSDMC, GSPT1, GSTCD, GTF2A2, GTF2H2, GTPBP4, GTSE1, H2AX, H2AZ1, H2AZ2, HACL1, HACL2, HARS1, HAT1, HAUS1, HAUS6, HAUS8, HAX1, HDAC1, HDAC2, HEATR1, HHIP, HIGD1A, HIRIP3, HIVEP1, HJURP, HLTF, HMGA1, HMGB2, HMGCR, HMGCS1, HMGN2, HMMR, HNRNPC, HNRNPF, HNRNPK, HOXC6, HPF1, HPS3, HRH1, HROB, HSD17B2, HSP90AA1, HSP90B1, HSPA13, HSPA4, HSPA5, HSPA9, HSPD1, HSPE1, HSPH1, HTR1B, HYI, HYOU1, HYPK, IARS1, IBTK, IDH3A, IDI1, IER3IP1, IFITM2, IFRD2, IGF2BP2, IGF2BP3, IL1RAP, ILF2, ILKAP, IMMT, IMP3, IMP4, IMPA1, IMPDH2, INCENP, INHBA, INSIG1, INSIG2, INSYN2B, INTS13, INTS2, IPO5, IPO7, IQCC, IQGAP3, ITGBL1, IWS1, JADE1, JMJD6, JPT1, JTB, KBTBD8, KCNAB1, KCTD9, KDELR2, KDM1A, KHDRBS3, KIAA0586, KIAA1328, KIF11, KIF14, KIF15, KIF18A, KIF18B, KIF20A, KIF20B, KIF22, KIF23, KIF24, KIF2C, KIF3A, KIF4A, KIF5B, KIFBP, KIFC1, KIN, KLF5, KLHL11, KNL1, KNSTRN, KNTC1, KPNA2, KPNA4, KPNB1, KRR1, KRT18, KRT80, KYAT3, L3HYPDH, LARP1B, LARP4, LARS1, LDHA, LDLR, LENG1, LEPROTL1, LIMA1, LIN54, LIN9, LLPH, LMAN1, LMAN2L, LMNB1, LONP1, LOX, LPCAT1, LPCAT2, LRP8, LRR1, LRRC40, LRRC58, LRRC59, LSM4, LTN1, LTV1, LYPLA1, M6PR, MAD2L1, MAGOHB, MAK16, MALT1, MAMDC2, MANEA, MAP4, MAPKAP1, MAPRE1, MAPRE2, MARCHF4, MARCKS, MASTL, MAT2A, MBD4, MCAM, MCFD2, MCM10, MCM2, MCM3, MCM4, MCM5, MCM6, MCM7, MCM8, MDH1, ME2, MED14, MED30, MED8, MEGF9, MELK, MEOX2, MERTK, MESD, METAP2, METTL17, METTL3, MFN1, MFSD2A, MGLL, MGST1, MICAL2, MICB, MICOS10, MIGA1, MIS12, MIS18BP1, MKI67, MKKS, MMACHC, MME, MMS22L, MND1, MOB4, MON1B, MORF4L2, MPHOSPH10, MPHOSPH6, MPP1, MPP4, MRE11, MRPL16, MRPL17, MRPL18, MRPL2, MRPL3, MRPL30, MRPL35, MRPL4, MRPL40, MRPL42, MRPL47, MRPL58, MRPS10, MRPS16, MRPS26, MRPS28, MRPS6, MRTO4, MSANTD3, MSH6, MSMO1, MSRB3, MT1E, MT1M, MT1X, MT2A, MTAP, MTBP, MTDH, MTERF2, MTFP1, MTFR2, MTHFD1, MTHFD1L, MTHFD2, MTMR10, MTMR12, MTREX, MTRF1L, MTX2, MVK, MXD3, MYBL1, MYBL2, MYCBP, MYDGF, MYL9, MYO19, MZT1, N4BP3, NAA15, NAA25, NAA30, NAA50, NANS, NARS1, NARS2, NAV2, NAV3, NBN, NCAPD3, NCAPG, NCAPG2, NCAPH, NCAPH2, NCBP1, NCBP2, NCEH1, NCLN, NDC1, NDC80, NDUFA5, NDUFB1, NDUFS1, NECTIN3, NEDD1, NEDD8, NEGR1, NEIL2, NEIL3, NEK2, NEK6, NELFCD, NEMP1, NETO2, NF2, NGRN, NHERF1, NHP2, NIF3L1, NIFK, NIP7, NIPA2, NLGN1, NLN, NMD3, NME6, NMT1, NMT2, NOC3L, NOL10, NOL12, NOL6, NOL7, NOMO2, NOP16, NPM1, NPM3, NRARP, NRAS, NRG1, NSDHL, NSFL1C, NSUN2, NT5C2, NTM, NTMT1, NUDCD1, NUF2, NUP107, NUP133, NUP155, NUP205, NUP35, NUP43, NUP50, NUP54, NUP58, NUP88, NUP93, NUP98, NUS1, NUSAP1, NVL, OAS3, ODAD2, ODC1, OGFOD1, OGFRL1, OIP5, ORC1, ORC2, ORC5, ORC6, OSGIN1, OSGIN2, OTUD6B, OXSM, PABIR2, PAFAH1B2, PAICS, PALMD, PAPOLA, PARP2, PARP4, PARPBP, PASK, PAXBP1, PAXIP1, PBDC1, PBK, PCCB, PCGF5, PCID2, PCLAF, PCMT1, PCNA, PCNX4, PCSK1, PDCD1LG2, PDCD2L, PDE3A, PDE7A, PDE7B, PDGFB, PDGFC, PDHB, PDHX, PDIA6, PDLIM5, PDP1, PDSS1, PEA15, PEG10, PFDN2, PFKP, PFN1, PFN2, PGAM1, PGAM5, PGBD3, PGK1, PGM2, PGM3, PGRMC1, PHACTR2, PHB1, PHF10, PHF19, PHF5A, PHGDH, PHLDA2, PHLDB2, PHTF1, PI4K2B, PIF1, PIGA, PIGK, PIGN, PIGW, PIMREG, PIN1, PIP5K1A, PITPNB, PITRM1, PKM, PKMYT1, PKN2, PKNOX1, PLAGL1, PLAT, PLAUR, PLIN3, PLK1, PLK4, PLOD2, PLSCR1, PLXNA2, PM20D2, PMM2, PNMA2, PNPT1, PNRC2, POC1A, POFUT1, POGLUT3, POLA1, POLA2, POLD1, POLE2, POLE3, POLG2, POLH, POLQ, POLR1B, POLR1F, POLR1G, POLR2B, POLR2D, POLR2H, POLR3B, POLR3F, POLR3G, POLR3H, POLR3K, POP7, PPA1, PPAT, PPIA, PPIF, PPIH, PPIL1, PPP1CC, PPP2CA, PPP2CB, PPP4R1, PPP4R2, PQBP1, PRC1, PRDX3, PRDX6, PRELID1, PRIM1, PRIM2, PRKACB, PRKAG2, PRMT1, PRMT5, PRNP, PRPF31, PRPF4, PRPF40A, PRPS1, PRPS2, PRR11, PSAT1, PSMA4, PSMA5, PSMB5, PSMB6, PSMC1, PSMC3, PSMC3IP, PSMC6, PSMD1, PSMD14, PSMD2, PSMD3, PSMD7, PSME3, PSME4, PSMF1, PSMG1, PSMG4, PSPC1, PSRC1, PTBP1, PTGES3, PTP4A2, PTPN1, PTPRF, PTTG1, PTX3, PUF60, PUM3, PVR, PWP1, PYCR1, QDPR, QPCTL, QRSL1, QSOX2, RAB1A, RAB33B, RAB38, RAB8A, RABGGTB, RACGAP1, RAD1, RAD18, RAD21, RAD23A, RAD23B, RAD51, RAD51AP1, RAD51C, RAD54L, RAI14, RALGPS2, RAN, RANBP1, RANBP6, RARS1, RASA2, RASSF1, RBBP7, RBL1, RBM12, RBM17, RBM18, RBMX, RBMXL1, RBX1, RCC1, RCN3, RDH11, RECQL, RECQL4, REEP4, RFC2, RFC3, RFC4, RFC5, RFWD3, RGS4, RINT1, RIOK2, RMI2, RNASEH2A, RNF144B, RNF149, RNF19A, RNF26, RNF41, RNF6, RNPS1, ROBO4, RPA1, RPA2, RPA3, RPAP3, RPE, RPF1, RPF2, RPGRIP1L, RPL22L1, RPL36AL, RPL39L, RPN1, RPP14, RPRD1A, RPS19BP1, RPS6KA4, RRM1, RRM2, RRP15, RRP36, RRP7A, RSL1D1, RSPO3, RTCA, RTN4, RTTN, RUMY1, RUMY2, RUMY4, RUVBL1, RUVBL2, RWDD4, S1PR3, SAAL1, SACK1D, SACM1L, SACS, SAE1, SAMD4A, SAR1A, SASS6, SBDS, SCLT1, SCN8A, SEC23A, SEC23IP, SEC24D, SEC61A2, SEC61G, SEH1L, SELENOI, SELENOS, SELENOT, SENP1, SENP3, SERPINH1, SETD3, SETD6, SF3A3, SF3B5, SFMBT1, SFPQ, SFXN1, SFXN4, SGMS2, SGO1, SGO2, SGPP1, SHCBP1, SHISA3, SHMT2, SIVA1, SKA1, SKA2, SKA3, SKIC3, SKP2, SLBP, SLC12A4, SLC16A3, SLC19A1, SLC1A5, SLC25A10, SLC25A11, SLC25A12, SLC25A15, SLC25A19, SLC25A24, SLC25A25, SLC25A28, SLC25A32, SLC25A5, SLC2A1, SLC30A9, SLC33A1, SLC38A5, SLC39A7, SLC43A3, SLC4A1AP, SLC4A5, SLC71A2, SLF1, SLFN11, SLIRP, SMAP2, SMC2, SMC4, SMIM10, SMIM15, SMS, SMURF2, SNCAIP, SND1, SNRNP40, SNRNP70, SNRPA1, SNRPB, SNRPB2, SNRPC, SNRPD1, SNRPD3, SNRPF, SNX5, SORBS2, SPC24, SPCS1, SPDL1, SPIN4, SQLE, SREK1IP1, SRFBP1, SRM, SRP19, SRP68, SRPRA, SRRT, SRSF10, SRSF11, SRSF2, SRSF3, SRSF7, SSBP1, SSR1, SSR3, STARD13, STEAP1, STEAP1B, STIL, STIP1, STT3A, STT3B, STUB1, STX2, STYK1, SUCLG2, SUGP2, SULT1E1, SUPT20H, SUPV3L1, SURF4, SUSD5, SUV39H1, SWAP70, TACC3, TACO1, TAF13, TAF1B, TAF1D, TAF2, TARS1, TBC1D4, TBCE, TCAF2, TCEA1, TCERG1, TCF19, TCOF1, TCP1, TDG, TFAM, TFB2M, TFDP1, TFPI2, TGDS, THBS1, THOC2, THOC3, THOP1, THSD1, TIMCC, TIMELESS, TIMM10, TIMM17A, TIMM21, TIMM23, TIMM50, TINAGL1, TIPIN, TJP2, TK1, TLR3, TM2D2, TM4SF18, TM7SF3, TMA16, TMED7, TMED8, TMEM165, TMEM167A, TMEM237, TMEM33, TMEM39A, TMEM41B, TMEM62, TMEM69, TMEM71, TMEM88, TMEM97, TMF1, TMPO, TMX1, TMX2, TMX3, TNFRSF12A, TNFSF15, TNFSF18, TNFSF4, TNIK, TNPO1, TOE1, TOMM22, TOMM5, TOMM70, TONSL, TOP2A, TOPBP1, TOR1AIP2, TPD52L2, TPI1, TPM2, TPM3, TPX2, TRA2B, TRAIP, TRAM2, TRAP1, TRAPPC4, TRIM28, TRIM59, TRIM61, TRIP13, TRMT10C, TRMT11, TROAP, TRUB1, TSEN15, TSFM, TSLIG3B, TSPAN15, TSPAN4, TSR1, TTC4, TTF2, TTK, TTLL3, TTLL4, TUBA1B, TUBA1C, TUBA8, TUBB2A, TUBB4B, TUBB6, TUBD1, TUBG1, TUBGCP5, TUFM, TWSG1, TXNDC11, TXNDC12, TXNDC15, TXNDC17, TXNRD1, TXNRD2, TYMS, U2AF1L4, U2AF2, U2SURP, UACA, UBA2, UBAP1, UBE2C, UBE2D3, UBE2E3, UBE2L3, UBE2M, UBE2N, UBE2S, UBE2T, UBE2V2, UBE3C, UBIAD1, UBP1, UBXN2A, UCHL5, UFM1, UHMK1, UHRF1, UHRF2, UIMC1, UNKL, USP1, USP10, USP13, USP14, USP18, USP44, USPL1, UTP11, UTP20, UTP4, UTP6, VAPB, VBP1, VCL, VCP, VDAC1, VDAC2, VDAC3, VGLL3, VKORC1L1, VOPP1, VPS37A, VRK1, WASF3, WDFY4, WDHD1, WDR12, WDR36, WDR4, WDR43, WDR45B, WDR46, WDR5, WDR62, WDR74, WDR76, WDR77, WDR89, WRN, WSB1, WWC2, XBP1, XIRP2, XPA, XPO1, XPO4, XPO6, XPOT, XRCC2, XRCC5, XRCC6, YARS1, YEATS4, YIF1B, YTHDC2, YWHAB, YWHAH, YWHAZ, YY2, ZC3H15, ZC3H7B, ZCCHC17, ZCCHC2, ZCCHC4, ZDHHC13, ZFP91, ZMPSTE24, ZMYM1, ZNF100, ZNF121, ZNF185, ZNF215, ZNF275, ZNF367, ZNF586, ZNF639, ZNF816-ZNF321P, ZNF823, ZNF860, ZRANB2, ZSCAN5A, ZW10, ZWILCH, ZWINT, ZYX

Column: mmc7.xlsx-DE_Lists-Unnamed_32
Genes (636): ABCA6, ABCB7, ABCC5, ABCG1, ACE, ACKR3, ACP2, ADAMTS4, ADCY4, ADD3, ADGRG1, ADIRF, ADPRH, ADRB2, AFF2, AGPAT2, AHRR, AIF1L, AIP, ALDOC, ALPK1, AMDHD2, AMMECR1, AMPD3, ANKRD55, ANPEP, ANTXR2, AP1S2, AP2B1, APBB3, APLNR, APOL1, APOL3, APOL6, APP, ARF5, ARHGAP27, ARHGAP28, ARHGAP31, ARHGAP32, ARHGEF3, ARID5A, ARL4C, ARMC10, ARRB1, ARRDC3, ARSA, ASGR1, ATF6B, ATF7, ATP5PO, ATP8B1, ATP9A, ATRAID, ATXN7L3B, AUP1, B2M, B3GALNT1, BAALC, BABAM2, BBS4, BCAT1, BCL2L11, BCL6B, BCL7C, BFSP1, BIN3, BMF, BMPER, BRI3, BRK1, BST2, BTG1, C14orf132, C21orf91, CA11, CALCOCO2, CALCRL, CALHM2, CAMK2D, CAMKK1, CAMLG, CAPG, CAPN1, CAPN11, CAPN5, CARD10, CARD16, CARD6, CARF, CASKIN2, CAT, CCL20, CD200, CD24, CD276, CD63, CDC42, CDC42EP2, CDK5RAP3, CEP68, CFAP36, CFAP58, CFH, CFI, CFP, CHMP4B, CHST15, CLEC1A, CLEC3B, CLIC4, CLIP3, CMKLR1, CMTM3, CNOT12, COA5, CORO1C, CORO7, COX7A2L, CPNE5, CRBN, CREG1, CRTC1, CSAD, CSNK1E, CTSK, CTSL, CTTNBP2NL, CUEDC1, CUL4B, CUX1, CXCL12, CXCL3, CYB561D2, CYBA, CYBRD1, CYP1A1, CYP27A1, DAB2IP, DAP3, DBN1, DCP1B, DCTN2, DDIT4, DDR1, DDX41, DEAF1, DGKA, DHRS3, DHRS7, DHX40, DISP1, DIXDC1, DKK2, DPP4, DUSP10, DUSP11, DUSP5, DYNC2H1, DYNLT3, EDC3, EEF1G, EEF2, EFNA1, EFNB1, EIF3D, EIF3E, EIF3H, EIF3L, EIF4B, ELK3, ELMOD1, EML1, ENTPD1, EOGT, EPAS1, EPS15, ERAP1, ERBIN, ESYT1, ETS1, ETS2, EXOC1, EXT2, FAHD2A, FAM219B, FAM8A1, FANK1, FAT1, FGGY, FKBP1A, FLCN, FLVCR2, FNTA, FOXC1, FRMD4A, FRMD4B, GABARAP, GABBR2, GADD45A, GARRE1, GAS6, GBP2, GCC2, GJA5, GLMP, GLUD2, GMFG, GNB4, GNPTG, GNS, GOLGA6L9, GPR160, GRAMD1A, GRAMD1B, GSTM3, GSTT2B, GTPBP2, H2AJ, H3-3A, HCN3, HERC6, HEXA, HEY1, HIGD2A, HLA-A, HLA-B, HLA-C, HLA-E, HLX, HMGCL, HSD17B11, HSPA12B, HSPB1, ICA1, ICAM1, ID1, IER2, IFI16, IFI27, IFI44L, IFIT3, IFT57, IFT70A, IL18R1, IL1R1, IL32, IL33, INPP5E, INVS, IRAG1, IRAK2, IRF2BPL, ISG20, ITGB4, JAG2, KALRN, KANK3, KAT7, KDM3A, KDM5B, KIF3B, KLF10, KLF11, KLF2, KLF3, KLF4, KLF9, KLHL24, KLHL5, KLHL6, KRABD4, LAMC2, LAMTOR4, LDB2, LGALS9, LHFPL2, LIMCH1, LIMD2, LIPA, LMO2, LOXL1, LPAR6, LRRC43, LTA4H, LTBP3, LTBP4, LXN, LYN, LYPLA2, LYVE1, MAML3, MAP2, MCM9, MCRIP1, MDFI, MDK, MDM2, MECOM, MED28, METTL9, MIEF2, MINDY1, MINK1, MKNK2, MMP11, MOB2, MRAS, MRPL45, MTMR14, MTURN, MYC, MYCT1, MYLK, MYZAP, NALF1, NARF, NBPF11, NDFIP2, NDRG1, NECAP2, NEDD8-MDP1, NEDD9, NFAT5, NFKBIA, NFKBIE, NLRP1, NOP53, NOS3, NPDC1, NPR1, NRP1, NRP2, NRROS, NSG1, NUDT22, OBSL1, OLFML2B, OXNAD1, PAPLN, PARP14, PARP15, PARP6, PARP8, PBX2, PCDHB7, PCDHGB6, PCGF2, PCMTD2, PDE2A, PECAM1, PFDN5, PGLS, PGM2L1, PHETA1, PHF20, PHLDB1, PI16, PIBF1, PIGT, PIK3IP1, PKD1, PKIG, PLA2G4A, PLAG1, PLBD2, PLCD4, PLEKHF2, PLEKHO2, PLPP1, PLPP3, PLSCR3, PLTP, PLXNB2, PMPCB, POLR1D, POSTN, PPFIBP1, PPOX, PPP1R3C, PRCP, PRDX2, PRKAA2, PROS1, PSAP, PSME1, PSMG3, PTGR1, PTGS2, PTPN12, PTPN2, PTPRA, PTPRD, PUS3, RAB30, RAB31, RAB8B, RACK1, RALGAPA2, RAP1GDS1, RAP2B, RAPH1, RASA4, RASGRP3, RBBP4, RBM24, RCBTB2, RDX, RENBP, RESF1, RFXANK, RGL1, RGPD1, RGS12, RHOA, RHOC, RING1, RIOK3, RMND5A, RNASE1, RNF122, RNF125, RNF144A, RPL10, RPL12, RPL13, RPL13A, RPL15, RPL17, RPL18, RPL18A, RPL19, RPL23, RPL3, RPL32, RPL4, RPL5, RPL6, RPL7, RPL7A, RPLP0, RPP25, RPS13, RPS21, RPS23, RPS3A, RPS4X, RPS7, RPS9, RTN2, S100A10, SAMD4B, SASH1, SAT2, SCARB2, SCN9A, SCUBE1, SDCBP, SELE, SEMA7A, SERPINB6, SESN3, SETDB1, SETDB2, SFXN3, SH3PXD2A, SHC1, SHFL, SIAE, SIAH1, SIRPB1, SLC12A2, SLC20A1, SLC22A23, SLC25A51, SLC25A6, SLC27A3, SLC2A3, SLC2A6, SLC35F1, SLC35F5, SLC37A1, SLC38A12, SLC39A10, SLC41A3, SLC43A2, SLC44A1, SLC48A1, SLC6A6, SLCO2A1, SLFN5, SMAD3, SMAD6, SMAD7, SMAD9, SMARCE1, SMOX, SNCG, SNN, SNX33, SOD2, SOX13, SOX17, SOX7, SPAG9, SPARC, SPAST, SPINK5, SPNS1, SPRED2, SPRTN, SRP14, SS18L1, SSBP2, SSH2, ST6GAL1, ST6GALNAC3, ST6GALNAC6, STAP2, STARD8, STAT6, STIM1, STING1, STK17B, STN1, STOM, STRADA, STYXL1, SVIL, SYBU, SYNPO2, SYT7, TAP1, TBC1D15, TBC1D20, TBC1D3, TBCK, TCEAL1, TCEAL9, TCF7L1, TCFL5, TCN2, TCP11L2, TEAD2, TEK, TGM2, THAP7, THNSL1, THRA, TIE1, TIPE3, TJAP1, TKFC, TMCC3, TMEFF1, TMEM100, TMEM140, TMEM14B, TMEM38A, TMEM86A, TMEM8B, TMLHE, TMX4, TNFAIP1, TNFAIP2, TNFSF10, TOX2, TP53, TPP1, TPT1, TRAF1, TRAF6, TRAM1L1, TRIB1, TRIM66, TRIM68, TRPM4, TSC22D1, TSC22D3, TSPAN11, TSPAN17, TSPAN18, TSPAN31, TSPAN9, TTC31, TTC39A, TTLL1, TUT1, TXNIP, UBL7, UBXN1, UCP2, UGGT2, USP31, VAT1, VAV2, VCAM1, VGLL4, VIM, VPS50, VPS8, VWCE, WASL, WBP1L, WDR11, WNK1, XAF1, YEATS2, YES1, ZBTB39, ZC3H6, ZCCHC24, ZDHHC17, ZEB1, ZFAND3, ZFAND5, ZFYVE28, ZMAT1, ZNF140, ZNF189, ZNF251, ZNF274, ZNF33B, ZNF34, ZNF354B, ZNF436, ZNF467, ZNF502, ZNF521, ZNF581, ZNF627, ZNF667, ZNF785, ZNF862, ZSCAN12, ZSWIM4

Column: mmc7.xlsx-DE_Lists-Unnamed_33
Genes (860): AAAS, AASS, ABCE1, ABHD10, ACACA, ACAT2, ACBD7, ACLY, ACO1, ACSL4, ACTR3, ACYP1, ADAM9, ADRM1, ADSS2, AGAP9, AGPAT5, AGPS, AHSA1, AIFM2, AJUBA, ALCAM, ALDH18A1, ALYREF, AMOTL2, ANGPT2, ANK3, ANKS3, ANLN, ANO6, ANXA3, AP1M1, APEX2, APIP, APLN, APOBEC3B, ARCN1, ARF1, ARHGAP11A, ARHGAP18, ARHGAP22, ARHGAP23, ARHGEF10, ARHGEF19, ARL13B, ARL6IP1, ARSJ, ASAH2B, ASPH, ASPHD2, ASPM, ATAD2, ATAD3B, ATAD5, ATP2A2, ATP5MC3, ATP5MF-PTCD1, ATP6V1A, AURKA, AURKB, BCAR1, BCCIP, BCLAF1, BDP1, BICD2, BIRC5, BLM, BNC2, BPNT2, BRAT1, BRCA1, BRCA2, BRI3BP, BRIP1, BUB1, BUB1B, BZW1, C10orf88, C12orf75, C18orf54, C1orf122, C21orf58, C2CD4A, C4orf46, CACNA2D1, CACYBP, CALM2, CALU, CAV1, CBX3, CCAR1, CCDC117, CCDC124, CCDC14, CCDC15, CCDC150, CCDC50, CCDC85C, CCN1, CCNA2, CCNB1, CCNB2, CCND1, CCNE2, CCNF, CCT5, CCT7, CCT8, CD163L1, CD59, CDC20, CDC25A, CDC25C, CDC42BPA, CDC45, CDC50A, CDC6, CDCA2, CDCA3, CDCA4, CDCA5, CDCA8, CDH2, CDK1, CDK2, CDK2AP1, CDKN2C, CDKN3, CDT1, CEBPZ, CENPA, CENPE, CENPF, CENPI, CENPM, CENPO, CENPP, CENPU, CENPW, CEP128, CEP44, CEP55, CEP85, CFAP20DC, CFAP298, CHAC2, CHAF1B, CHEK2, CHORDC1, CHSY1, CHURC1-FNTB, CIP2A, CIT, CKAP2, CKAP2L, CKAP4, CKAP5, CKS1B, CKS2, CLASP2, CLGN, CLIP1, CLPB, CLSPN, CLTC, CMC2, CNOT1, COPB2, COPG1, COPS6, COQ2, CPAP, CRIM1, CSE1L, CTCF, CTNNB1, CTSZ, CXADR, CXXC1, CYCS, CYP51A1, DCAF1, DCK, DCPH1, DDAH1, DDX1, DDX3X, DENR, DEPDC1, DEPDC1B, DESI1, DGCR6, DHCR24, DHFR, DIAPH3, DIDO1, DKC1, DLAT, DLGAP5, DNAJA1, DNAJA3, DNAJC7, DNAJC9, DNMT1, DOLPP1, DONSON, DOT1L, DPM1, DPM3, DRG2, DSEL, DSN1, DTYMK, DUT, E2F1, E2F3, E2F7, E2F8, EBNA1BP2, EBP, ECT2, EEF1E1, EIF1AX, EIF2B3, EIF2S2, EIF3CL, EIF3J, EIF4G1, ELAC2, ELAPOR2, ELOVL6, EME1, EMP1, ENO1, EPRS1, ERCC1, ERCC3, ERCC6L, ERCC8, ERI1, ERLIN1, ESPL1, ETAA1, EVA1A, EWSR1, EXO1, EXOC6, EXOSC5, EXOSC9, EZR, F2R, FABP4, FAM107B, FAM111A, FAM111B, FAM120A, FAM20B, FAM216A, FAM43A, FAM91A1, FANCB, FANCC, FANCD2, FANCI, FANCM, FAR1, FARSA, FARSB, FASN, FASTKD4, FBN2, FBXO48, FDFT1, FDPS, FEN1, FGF5, FIGNL1, FILIP1, FIRRM, FLNB, FOS, FOXM1, FRMD5, FSBP, FST, FUBP1, FZD4, GALK2, GALNT1, GALNT10, GALNT6, GAS2L3, GCLM, GCN1, GCNT1, GCSH, GEMIN2, GEMIN4, GGCT, GGH, GINS1, GINS2, GLE1, GLRB, GLRX5, GMPPB, GNB1, GNL2, GNL3, GOLGA4, GPC5, GPD2, GPR4, GPR82, GPSM2, GPX8, GRK6, GSPT1, GSTCD, GTF2A2, GTPBP4, GTSE1, H2AX, H2AZ1, HACL1, HARS1, HAT1, HAUS2, HAUS8, HBS1L, HEATR3, HEBP1, HELLS, HERC2, HGH1, HIRIP3, HIVEP1, HJURP, HK1, HLTF, HMGB3, HMGCS1, HMGN2, HMMR, HNRNPA2B1, HNRNPA3, HNRNPDL, HNRNPH2, HNRNPR, HROB, HSD17B2, HSP90AA1, HSPA1L, HSPA4, HSPA9, HSPD1, HSPE1, HSPH1, HTR1B, HYOU1, IARS1, IBTK, ICMT, IDH3A, IDI1, IFRD2, IFT25, IGF2BP2, IL1RAP, INCENP, INHBA, IPO13, IPO5, IQGAP2, IQGAP3, IRAK1, ISG20L2, ITGB5, ITGBL1, JPT1, KAT2B, KCTD9, KDELR2, KHDRBS1, KIAA2013, KIF11, KIF14, KIF15, KIF18A, KIF20A, KIF22, KIF23, KIF2C, KIF4A, KIF5B, KIFBP, KIFC1, KLF15, KLHL27, KNL1, KNTC1, KPNA2, KPNB1, KRR1, KRT18, LAMTOR5, LARP1B, LARP4, LDHA, LDLR, LIN54, LLPH, LMAN1, LMNB1, LPCAT1, LRP8, LRR1, LRRC59, LSS, LTV1, MAD2L1, MAGOHB, MAK16, MAP1B, MAP2K6, MAP4, MARCHF4, MASTL, MBIP, MBTPS1, MCM3, MCM4, MCM5, MCM6, MCM7, MCM8, MCUR1, MED14, MELK, MEOX2, METTL17, MFN2, MGLL, MGME1, MGST1, MIS12, MIS18A, MKI67, MKKS, MMGT1, MMP28, MMS22L, MND1, MON1B, MORC4, MPHOSPH10, MPHOSPH6, MPP4, MRE11, MRPL42, MRTO4, MSH6, MT1E, MTCL2, MTFR2, MTHFD1L, MTMR1, MTREX, MVK, MYBBP1A, MYBL1, MYBL2, MYCBP, MYH14, MYOF, NAA15, NAA25, NAA50, NACC1, NANS, NARS2, NCAPD2, NCAPD3, NCAPG, NCAPG2, NCAPH, NCAPH2, NCBP2, NCEH1, NCLN, NDC80, NDUFV1, NEB, NECTIN3, NEIL3, NEK2, NELFCD, NETO2, NF2, NGRN, NLN, NOL6, NOP16, NOP56, NR2F1, NRDC, NSFL1C, NT5DC2, NTMT1, NUDCD1, NUDT15, NUDT16L1, NUDT21, NUF2, NUP107, NUP133, NUP188, NUP205, NUP88, NUP98, NUSAP1, OAZ1, ODAD2, OGFOD1, OGFR, OIP5, ORC2, ORC6, OSGIN1, OTUD6B, OXCT1, OXSM, P3H2, PABIR2, PAF1, PAFAH1B1, PAICS, PAK1, PALM2AKAP2, PARPBP, PAWR, PBK, PCID2, PCLAF, PCMT1, PCNA, PCNT, PDAP1, PDCD1LG2, PDE7B, PDF, PDGFC, PDHA1, PDIA4, PDIA6, PDP1, PEG10, PFKP, PFN1, PFN2, PGAM1, PHACTR2, PHF10, PHF19, PHGDH, PHLDB2, PHOSPHO2-KLHL23, PIGA, PIMREG, PKP4, PLEKHA6, PLIN3, PLK1, PLK4, PLXNA2, PM20D2, PNMA2, PNPT1, POC1A, POFUT1, POGLUT3, POLA1, POLE2, POLQ, POLR1G, POLR2B, POLR2D, POLR2I, POLR3F, POLR3K, PPIF, PPIL3, PPP2CA, PRAG1, PRC1, PRDX1, PRDX3, PRIM2, PRKACB, PRKAG2, PRMT6, PRPF31, PRPF8, PRPS1, PRR11, PRRC1, PRRG1, PSAT1, PSMA3, PSMB5, PSMB6, PSMC3, PSMC3IP, PSMC5, PSMD1, PSMD14, PSMD2, PSME4, PSPC1, PSRC1, PTBP1, PTGES3, PTPN11, PTPRF, PTTG1, PTX3, PWP1, QDPR, QSOX2, RAB26, RAB8A, RABGGTB, RACGAP1, RAD18, RAD21, RAD51, RAD51AP1, RAD54L, RALGPS2, RAN, RANBP1, RANBP2, RARS1, RBBP7, RBL1, RBMXL1, RCN3, RECQL, REEP4, RER1, REXO2, RFC1, RFC2, RFC4, RFC5, RGS4, RNF144B, RNF180, RNF41, ROBO4, RPL7L1, RPRD1A, RPS6KA4, RRM1, RRM2, RRP36, RTKN2, RTTN, RWDD1, RWDD4, S1PR3, SAE1, SAR1A, SASS6, SBDS, SCD, SEC14L1, SEC23A, SEC23IP, SEC61G, SERPINH1, SFMBT1, SGMS2, SGO1, SGO2, SHCBP1, SHISA3, SKA1, SKA2, SKA3, SKP2, SLBP, SLC16A3, SLC19A1, SLC25A24, SLC25A25, SLC25A28, SLC25A4, SLC2A1, SLC38A1, SLC4A1AP, SLC7A1, SLC9A6, SLC9D1, SMC2, SMC4, SMCO4, SMS, SNCA, SNCAIP, SNRNP40, SNRPA1, SNRPE, SNRPF, SNX18, SNX5, SPC24, SPCS1, SPDL1, SQLE, SRM, SRPK1, SRR, SRRT, SRSF3, SSR1, STEAP1, STIL, STIP1, STK17A, STT3A, STT3B, STUB1, STYK1, SUDS3, SUV39H1, SWAP70, SYNM, TACC3, TACSTD2, TAF2, TAF3, TAF5L, TARBP2, TARS1, TAX1BP3, TBC1D1, TBC1D4, TBX18, TCERG1, TCF19, TCF7L2, TCOF1, TCP1, TEX261, TEX30, TFDP1, TFEC, THBS1, THOC2, TIMCC, TIMELESS, TIMM10, TIMM17A, TIMM23, TINAGL1, TIPIN, TJP2, TM4SF1, TM4SF18, TMED8, TMEM183A, TMEM248, TMEM41B, TMEM64, TMEM87B, TMEM88, TMEM97, TMF1, TMPO, TMX1, TNFRSF10C, TNFRSF12A, TNFRSF21, TNIK, TOMM70, TOP1, TOP2A, TOP3A, TOR1A, TOR1AIP2, TPM3, TPX2, TRA2B, TRIM28, TRIM58, TRIP13, TRMT11, TROAP, TSLIG3B, TSPAN15, TSR1, TTF2, TTK, TUBA1B, TUBA1C, TUBB2A, TUBB4B, TUBB6, TUBG1, TUBGCP5, TVP23B, TWSG1, TXN, TYMS, UACA, UBE2C, UBE2J2, UBE2T, UBE2V2, UCHL5, UHRF1, UNC45A, UPF3A, USP1, USP14, USP18, USP48, VCL, VCP, VDAC2, VOPP1, VRK1, VWA1, VWA8, WDHD1, WDR62, WDR76, XPO6, XRCC2, XRCC3, XRCC5, XRCC6, XYLT2, YBX3, YEATS4, YKT6, YPEL2, YTHDC2, YWHAG, YWHAH, ZBTB42, ZCCHC4, ZNF367, ZNF718, ZNF721, ZNF860, ZW10, ZWILCH, ZWINT

Column: mmc7.xlsx-DE_Lists-Unnamed_35
Genes (566): ABL2, ACE, ACSL1, ACSL4, ACTMAP, ACTR2, AGFG1, AGPAT5, AGPS, AKAP11, AKIRIN2, AKT1, ALDOA, ALG10B, ALPK3, AMOTL2, ANGPT2, ANGPTL2, ANKRD40, ANO6, ANTXR2, ANXA11, AP2A1, APLN, ARHGAP18, ARHGAP23, ARHGAP42, ARHGEF3, ARID2, ARL14EP, ARMC5, ARRB1, ASCC3, ATE1, ATOSA, ATP11B, ATP11C, ATP13A3, ATP2A2, ATP5MF-PTCD1, ATP6V0C, B4GALT1, BAZ1A, BCAP31, BCAT1, BCL2L1, BCL2L11, BCL9L, BICRAL, BMP2, BMP2K, BMPR2, BRAT1, BRD4, C8orf44-SGK3, CAB39, CAB39L, CAP1, CBARP, CBFB, CBLB, CCAR2, CCN2, CCND1, CCNY, CD276, CD83, CD93, CDC42EP1, CDH2, CDK2AP1, CDKN1A, CDYL, CEMIP2, CEP170B, CERS2, CFAP410, CH25H, CIT, CLASP2, CLIP2, CLN3, CLTC, CMTM3, CNOT1, CNOT4, CNOT6L, CPD, CREB3L2, CSK, CTNNB1, CUL4B, CXCR4, CYP51A1, DAGLB, DAPK2, DBNDD1, DBR1, DCAF7, DCHS1, DDX54, DENND2B, DEPP1, DERL1, DESI2, DHCR7, DHX9, DLST, DNAJC14, DNAJC5, DPP9, DRAM1, DUSP10, DYRK3, DYSF, E2F3, E2F7, E4F1, EDEM1, EEF1A2, EEF2, EEIG1, EI24, EIF2B2, EIF4H, EMP1, EP300, EPHA2, EPHA4, ERCC1, ESM1, ETNK1, ETS1, ETV6, EXOC5, EXTL3, F2RL3, F3, FAM107B, FAM168B, FAM171A2, FAM43A, FAM53B, FASTKD5, FBXO28, FBXO45, FERMT3, FHL1, FHOD1, FKBP1A, FLOT2, FMR1, FOXD1, FOXJ3, FOXN3, FOXO1, FSCN1, FST, FTH1, GAB1, GAB2, GABBR2, GALK2, GAS2L3, GASK1B, GATA2, GBE1, GCLM, GDF15, GFM1, GGCT, GHR, GIGYF2, GMFB, GMFG, GNA13, GNB1, GOSR1, GPX8, GSK3B, GSPT1, GTF3C4, GYPC, GYS1, HCFC1, HDAC9, HEBP1, HECW2, HIVEP1, HK1, HLX, HMGA1, HMGA2, HMOX1, HNRNPA2B1, HNRNPM, HSP90AA1, HTR2B, HTT, INPP5A, INSIG1, INTS1, INTU, IPO9, ISY1-RAB43, ITGA2, ITPKB, ITPRIPL2, JAG2, JAK1, JUP, KCNJ2, KDM4B, KHNYN, KIAA1191, KIRREL1, KLF13, KLHL42, KLHL5, KYAT1, LARP4, LATS2, LBH, LDLR, LEPROTL1, LETMD1, LMBR1, LPGAT1, LPP, LPXN, LRFN4, LRP10, LRRC58, LSS, LYPLA2, LYSET, M6PR, MACF1, MAFK, MAK16, MAP1S, MAP3K14, MAP4K3, MAP4K4, MAP7D2, MAPKAPK2, MAPKBP1, MAPRE2, MARCHF8, MARK4, MARVELD1, MAST4, MED1, MED23, MEF2C, MEX3B, MFSD1, MGAT5, MIF, MIMS2, MKRN1, MOB1A, MRPL17, MRPS16, MSANTD4, MSN, MTOR, MTPN, MYADM, MYCN, MYLK, MYO1B, MYO1E, MYO6, NAA25, NAA30, NAA50, NACA, NAMPT, NAV2, NCOR2, NCS1, NDRG1, NDST1, NEDD4L, NEDD9, NHLRC1, NHSL1, NINJ1, NIPA2, NLN, NOTCH2, NOX4, NQO1, NR2C2, NRAS, NRDC, NRP1, NRP2, NUFIP2, NUMB, NUP133, NUP188, NUP98, ODC1, OLFM2, OSBPL10, OSBPL11, OSBPL3, OSGIN2, OSTM1, P4HA1, PACS1, PANX2, PCDH10, PCDH12, PCDH17, PCDHGB7, PCGF3, PDE4D, PDE7A, PDE8A, PDGFA, PDGFB, PEAK1, PER3, PFKP, PGAP2, PGD, PGF, PGM2L1, PHF19, PHLDB1, PICALM, PIGU, PIK3C2A, PIK3CB, PIM3, PIP5K1C, PITPNM2, PKIA, PLEKHA3, PLEKHB2, PLEKHM1, PLEKHO1, PLXNA1, PLXNA2, PM20D2, PMAIP1, PMCH, PMF1-BGLAP, POGK, POLR1F, POMK, PPAN-P2RY11, PPARA, PPIF, PPM1H, PPP2R1B, PRDM1, PRKX, PRRC2A, PRRG1, PSEN2, PSMD2, PSME4, PTBP1, PTBP3, PTP4A1, PTP4A2, PTPN11, PTPN14, PTPN9, PUM1, PXN, RAB12, RAB18, RAB31, RAB34, RAB8A, RAC1, RAC2, RALA, RANBP6, RAP2B, RAPGEF1, RASA3, RASGRP3, RASSF8, RBCK1, RBM12, RCHY1, RDX, REEP3, RELA, RERE, RGCC, RGL1, RGPD6, RHBDF1, RIPOR1, RMND5A, RNF11, RNF19A, RNF212, RNF220, ROBO4, RPS2, RREB1, RTL6, RWDD4, SACM1L, SACS, SART1, SBF1, SBNO2, SC5D, SCD, SEC11A, SEC14L1, SEC61A1, SEMA3F, SERINC2, SETD6, SETD7, SF3B5, SH3BP1, SH3PXD2B, SH3TC1, SHROOM3, SHROOM4, SIAH2, SIK2, SIPA1L1, SIPA1L2, SLC16A3, SLC19A1, SLC20A2, SLC25A32, SLC25A44, SLC27A1, SLC30A1, SLC38A9, SLC43A3, SLC4A7, SLC66A1, SLC6A6, SLC6A8, SLC75A1, SLC7A5, SMAD1, SMAD5, SMARCD1, SMG7, SMIM15, SNRK, SNRNP200, SOS2, SOX17, SP2, SPATA12, SPEN, SPG21, SPHK1, SPRY1, SPRY4, SPTBN2, SQSTM1, SREBF2, SRM, SSH1, ST3GAL1, STK10, SULT1C4, SVIL, SYNM, TAF1D, TAF2, TAF7L, TAX1BP3, TBC1D14, TBC1D16, TBC1D3F, TBCEL, TCF4, TGFBR2, THBS1, TIPE3, TLR3, TLR6, TM4SF18, TM9SF2, TMBIM6, TMEM156, TMEM167A, TMEM230, TMEM250, TMEM26, TMEM33, TMEM87B, TMEM9B, TNFAIP1, TNFRSF21, TNFSF4, TOR1A, TOR4A, TP53INP2, TPRG1L, TRAK2, TSLIG3B, TSPAN13, TSPAN15, TSPAN4, TSPAN5, TTYH3, UBAC2, UBE2H, UBE2J1, UBE2J2, UBE2R2, UBE2V1, UBE3C, UBE4A, UHMK1, USP12, USP13, USP19, USP9X, VANGL1, VAT1, VAV2, VOPP1, VPS37A, VPS37B, WSB2, XPO6, XRN1, XYLT2, YES1, YWHAG, ZBTB38, ZBTB42, ZBTB9, ZC3H12C, ZC3H4, ZCCHC14, ZFAND5, ZFP91, ZKSCAN4, ZMAT3, ZMPSTE24, ZNF275, ZNF281, ZNF322, ZNF460, ZNF469, ZNF491, ZNF670, ZNF672, ZNF704, ZNF710, ZNF790, ZNF860, ZSWIM4, ZW10, ZYX
